Paper: PMC3735624
Gene lists read by software from the paper's tables and supplementary files (Rummagene). Names were converted to human gene symbols, whatever the organism studied; row order is not kept.

Column: v1.xml-Table_1-SCI_level
Genes (5): CD1A, C6, C7, C5, CD4
